Paper: PMC9932037
Source: Rummagene, which extracts columns of genes from supplementary tables. Genes are given as human symbols even where the study used another organism, and not in the table's order.

Column: fimmu-14-1105399.nxml--Gene_symbol
Caption: test set ( Figures 5A–H ) independently using the DNN classifier. Table 2 and **Table 3**  AUC, sensitivity, specificity, and f1 score of the diagnostic model composed of a single gene on the external test setSERPINB1NLRC4NAIPCLEC5ASTAT3MALT1TLR2SIRT1
Genes (8): STAT3 SERPINB1 NAIP CLEC5A MALT1 SIRT1 NLRC4 TLR2
